Gene lists read by software from the paper's tables and supplementary files (Rummagene). Names were converted to human gene symbols, whatever the organism studied; row order is not kept.

Genes (33): LRPPRC, YWHAE, SPTBN1, AP3M1, RBM14-RBM4, RBM14, HNRNPA3, PDIA4, KPNB1, IARS1, RARS1, CCT6A, TUFM, KHSRP, UGDH, DARS1, ACLY, AKR1C3, MDH2, EIF5B, TPM3, EIF2B4, UQCRC2, LMNB1, ANXA5, SPTAN1, IQGAP1, SF3A3, RRBP1, GCN1, SHMT2, PTBP1, TGM2
Column: 13062_2024_571_MOESM1_ESM.docx-1-Gene_symbol

Paper: PMC11661319
